Paper: PMC7994794
Source: Rummagene, which extracts columns of genes from supplementary tables. Genes are given as human symbols even where the study used another organism, and not in the table's order.

Column: 41598_2021_Article_86349.nxml--Gene_symbol
Caption: GWTS did not show statistically significant differential expression after Benjamini and Hochberg correction (Table **2**)  Top fifteen most differentially expressed mRNAs from the Genome-Wide Transcriptome studyBANPPDCD6IPTEM176AC16orf70JCHAINCCDC149GLT8D2PPIEZFP64CAMK2GCPA3E2F4ZBTB24AP3M2SFMBT2
Genes (14): CCDC149, SFMBT2, BANP, E2F4, PPIE, PDCD6IP, AP3M2, ZFP64, GLT8D2, JCHAIN, ZBTB24, PHAF1, CPA3, CAMK2G
